Source: Rummagene, which extracts columns of genes from supplementary tables. Genes are given as human symbols even where the study used another organism, and not in the table's order.

Genes (5): KRT7, CDH5, TEAD4, HLA-G, GATA3
Column: 42003_2025_8057_MOESM1_ESM.pdf-1-ENDOU

Paper: PMC12033323
